Paper: PMC11629688 (part 3 of 3)
Gene lists read by software from the paper's tables and supplementary files (Rummagene). Names were converted to human gene symbols, whatever the organism studied; row order is not kept.

Column: vdae172_suppl_supplementary_table_s5.xlsx-Sheet1-gene
Genes (2386): A2M, AAK1, AASS, ABCA1, ABCA2, ABCA5, ABCB10, ABCB7, ABCB9, ABCC10, ABCC5, ABCC8, ABCC9, ABHD14B, ABLIM1, ABR, ABTB1, ABTB3, ACADS, ACADVL, ACAP1, ACAP2, ACAP3, ACHE, ACOT11, ACRBP, ACSL5, ACSL6, ACTB, ACTG1, ADA2, ADAM11, ADAM12, ADAM15, ADAM22, ADAM23, ADAM8, ADAMTS1, ADAMTS10, ADAMTS13, ADAMTS2, ADAMTS7, ADAMTS9, ADAP1, ADAP2, ADCK1, ADCY3, ADCY5, ADCY6, ADCYAP1R1, ADGRB3, ADGRG1, ADGRL3, ADGRV1, ADM5, AEBP1, AFAP1L1, AFF3, AGAP9, AGER, AGPAT4, AGRN, AGTRAP, AHI1, AHNAK, AIFM2, AK9, AKAP12, AKAP13, AKR1E2, AKTIP, ALAS1, ALCAM, ALDH16A1, ALDH1B1, ALDH1L1, ALDH3B1, ALDOC, ALKBH4, AMH, AMPD2, AMT, ANAPC2, ANGEL2, ANGPT2, ANGPTL1, ANK2, ANK3, ANKRD13B, ANKRD13D, ANKRD26, ANKRD28, ANKRD29, ANKRD36B, ANKRD37, ANKRD40CL, ANKRD44, ANKS1B, ANKS6, ANLN, ANO2, ANO4, ANO5, ANO6, ANO8, ANP32E, ANXA1, ANXA2, AOAH, AP1G2, AP1S3, AP4S1, APBB1IP, APBB3, APC2, APCDD1, APOL6, APOLD1, APP, AQP5, AR, ARAF, ARAP2, ARC, ARHGAP18, ARHGAP24, ARHGAP26, ARHGAP27, ARHGAP29, ARHGAP42, ARHGAP44, ARHGDIB, ARHGEF17, ARHGEF26, ARHGEF40, ARID1B, ARID5B, ARL15, ARL17A, ARL4C, ARL4D, ARL6IP1, ARMH1, ARPC1B, ARPP21, ARRDC2, ARRDC3, ARSB, ART3, ASAH1, ASCC3, ASIC1, ASIC3, ASNS, ASPM, ASPSCR1, ASTN1, ASTN2, ATAD2, ATAD5, ATF3, ATF4, ATG16L2, ATG7, ATM, ATP13A4, ATP1A1, ATP1B1, ATP1B2, ATP2A2, ATP2B1, ATP2B2, ATP2B4, ATP6V0A1, ATP6V0E2, ATP7A, ATP8A1, ATP8A2, ATP9B, ATR, ATXN1, AUTS2, AXL, B2M, B3GALNT2, B3GAT2, BAG3, BAHCC1, BAMBI, BASP1, BBC3, BBS4, BBS5, BBS9, BCAM, BCAN, BCAR3, BCL2L15, BCL6, BCLAF3, BEND6, BEND7, BGN, BHLHE22, BHLHE40, BHLHE41, BICDL1, BIN1, BIRC5, BIRC6, BLACAT1, BLTP2, BLVRB, BMP7, BNC2, BOC, BOK, BRCA1, BRCA2, BRIP1, BSG, BST1, BST2, BTAF1, BTBD8, BTG2, BTK, BUB1, BUB1B, C11orf96, C14orf93, C17orf67, C18orf21, C19orf38, C1GALT1, C1QA, C1QC, C1QL1, C1QTNF4, C1R, C1S, C1orf162, C1orf54, C21orf58, C2orf66, C5, C5AR1, C8orf48, CA14, CA2, CA4, CABLES1, CABP7, CACHD1, CACNA1A, CACNA1C, CACNA1D, CACNA1E, CACNA1F, CACNA1G, CACNA2D1, CACNA2D3, CACNB2, CACNB4, CADM1, CADM2, CADM3, CADPS, CADPS2, CALB2, CALCRL, CALD1, CALHM6, CALM1, CALM2, CAMK2N1, CAMKV, CANX, CAPG, CAPN15, CAPN3, CAPRIN2, CAPS, CARD9, CARMIL1, CASK, CASKIN1, CASP8, CAST, CAV1, CAV2, CBLN1, CC2D1B, CC2D2A, CCDC106, CCDC127, CCDC136, CCDC144A, CCDC171, CCDC18, CCDC3, CCDC57, CCDC61, CCDC80, CCDC86, CCDC88B, CCL4, CCL5, CCN1, CCN2, CCN3, CCNA1, CCNA2, CCNB1, CCNB2, CCND2, CCNI, CCNJL, CCNL1, CCNYL1, CCSER1, CCT6B, CD160, CD2AP, CD302, CD320, CD34, CD36, CD37, CD44, CD46, CD53, CD55, CD63, CD68, CD74, CD81, CD9, CD93, CD99, CDAN1, CDC20, CDC42BPA, CDC42EP3, CDC6, CDH10, CDH11, CDH15, CDH18, CDH23, CDH24, CDH6, CDHR3, CDK1, CDK18, CDK5R2, CDK6, CDKAL1, CDKN1A, CDKN3, CDON, CEBPA, CEBPB, CEBPD, CELF5, CELSR2, CELSR3, CEMIP, CEMIP2, CEND1, CENPA, CENPE, CENPF, CENPU, CENPW, CEP112, CEP126, CEP128, CEP135, CEP170B, CERCAM, CFAP70, CFD, CFL1, CFP, CHCHD2, CHD5, CHD9, CHGA, CHGB, CHKB, CHL1, CHRD, CHRM3, CHRNA4, CHTF18, CIITA, CIT, CITED1, CITED2, CKAP2, CKS2, CLASP2, CLCN2, CLCN3, CLCN6, CLDN11, CLDN15, CLDN5, CLDND1, CLEC16A, CLEC2L, CLIC1, CLIP4, CLMN, CLN8, CLSPN, CLSTN1, CLSTN2, CLU, CLVS2, CMTM6, CMTM7, CMTM8, CMTR2, CMYA5, CNKSR1, CNKSR2, CNP, CNRIP1, CNTLN, CNTN1, CNTN4, CNTNAP1, CNTNAP2, CNTNAP5, COBLL1, COG5, COG8, COL11A2, COL16A1, COL18A1, COL1A2, COL27A1, COL4A1, COL4A2, COL5A2, COL6A1, COL7A1, COL9A2, COLEC12, COLQ, COQ10B, CORO1A, COXFA4, COXFA4L2, COXFA4L3, CPD, CPE, CPLANE1, CPLX3, CPM, CPNE2, CPNE4, CPNE5, CPNE8, CPVL, CRABP2, CRACR2B, CREG1, CRIP1, CRIP3, CRISPLD2, CROCC, CRYAB, CRYBG1, CRYBG3, CSAD, CSF3R, CSPP1, CSRP2, CST3, CSTB, CSTF2T, CTSC, CTSD, CTSL, CTSZ, CTTNBP2, CUL9, CX3CL1, CXADR, CXCL2, CXCL3, CXCL8, CXCR4, CYBA, CYP1B1, CYP3A5, CYP4V2, CYP51A1, CYSLTR1, CYTH4, CYTIP, DAAM1, DAAM2, DAB1, DAB2, DACT1, DBF4, DBI, DBNDD2, DCBLD2, DCC, DCHS1, DCLK2, DCLRE1C, DDHD1, DDIT3, DDIT4, DDR1, DDR2, DDX11, DDX25, DDX60L, DEDD, DENND2B, DENND2C, DENND3, DENND4B, DEPDC4, DEPDC5, DEPP1, DGCR8, DGKA, DGKB, DGKD, DGKQ, DGLUCY, DHCR24, DHX37, DHX58, DIABLO, DIAPH3, DIP2A, DIS3L2, DKK3, DLG2, DLG5, DLGAP1, DLGAP5, DLL1, DLX5, DMD, DMPK, DNAAF9, DNAH14, DNAH5, DNAH7, DNAJB1, DNAJC1, DNAJC12, DNAJC24, DNASE1L1, DNASE2, DNER, DOC2A, DOC2B, DOCK11, DOCK3, DOCK4, DOCK5, DOCK8, DOCK9, DOK5, DOP1A, DORIP1, DPH7, DPP6, DPP9, DPYD, DRAM1, DRAM2, DRAXIN, DRD4, DSC2, DSCAML1, DSCC1, DSE, DSEL, DST, DTNA, DTNB, DTX2, DUS4L, DUSP1, DUSP10, DUSP2, DUSP4, DUSP6, DYNC1H1, DYNC1I1, DYNC2H1, DYNC2I1, DYNLL1, DYRK1B, EAF2, EBF3, EBF4, ECE2, ECM1, ECT2, ECT2L, EDEM3, EDIL3, EDN1, EEF1A1, EEF1B2, EFHB, EFHD2, EFNA5, EGFL8, EGR1, EGR3, EHD1, EIF2S3, EIF4EBP3, ELAVL3, ELMO1, EMB, EME2, EML5, EMP3, ENC1, ENDOG, ENG, ENGASE, ENHO, ENPP2, ENPP6, ENTPD1, EOLA1, EPAS1, EPG5, EPHA3, EPHA5, EPHA6, ERAP1, ERAP2, ERBB4, ERC1, ERC2, EREG, ERICH1, ERMP1, ERO1B, ESAM, ESCO2, ETS1, ETV2, ETV5, EVI2A, EXOC6B, EXOC7, EXT1, EYS, EZH1, EZR, F12, F13A1, FABP5, FABP7, FAHD2B, FAM107A, FAM117A, FAM131B, FAM135B, FAM171A2, FAM181B, FAM184A, FAM184B, FAM78A, FAM9C, FAN1, FANCA, FANCI, FAT1, FAT3, FAT4, FAU, FBLN1, FBN2, FBN3, FBXL8, FBXO10, FBXO36, FBXO48, FCER1G, FCGBP, FCHO2, FCN1, FERMT3, FEZ1, FEZF1, FGD6, FGF14, FGFR1, FHIP2B, FHIT, FHL2, FHL3, FILIP1, FILIP1L, FJX1, FKBP11, FLCN, FLNA, FLRT3, FLT1, FMNL1, FMNL2, FN3K, FOS, FOSB, FOSL2, FOXO1, FOXP2, FOXQ1, FRAS1, FRAT1, FREM1, FREM3, FRMD4A, FRMD4B, FRMD6, FRMPD3, FRY, FRZB, FSTL5, FTH1, FTL, FUT8, FUT9, FXYD1, FXYD5, FZD1, FZD4, G0S2, GAA, GABBR2, GABRA1, GABRB1, GABRD, GABRG2, GADD45A, GADD45B, GADD45G, GAL3ST4, GALM, GALNT13, GALNT15, GALNT2, GALNT3, GALNT8, GALT, GANC, GAP43, GAPDH, GAREM1, GAS2L3, GASK1B, GCHFR, GDF15, GDF7, GDF9, GDPD5, GFAP, GFM1, GFPT2, GFRA1, GGA1, GGA3, GGT5, GIGYF1, GIMAP1, GIMAP4, GJA1, GK5, GLB1L, GLCE, GLG1, GLIPR1L1, GLIPR1L2, GLRA2, GLUL, GM2A, GMFG, GMPR, GNB3, GNG11, GNG5, GNG7, GNL3L, GOLGA6L7, GOLGA6L9, GOLGA7B, GOLGA8A, GOLGA8B, GPATCH3, GPC1, GPCPD1, GPHN, GPLD1, GPM6A, GPM6B, GPR155, GPR160, GPR37, GPR65, GPR82, GPR83, GPR85, GPRC5B, GPSM3, GPX3, GRAMD2B, GRIA2, GRID2, GRIK1, GRIK2, GRIK5, GRIN2A, GRIN2B, GRIN3A, GRIP2, GRIPAP1, GRM3, GRM4, GRM7, GRM8, GRN, GSDMB, GSN, GSTM2, GTSE1, GUCA1B, GUCY2D, GYPC, H1-10, H1-2, H1-3, H1-4, H1-5, H2AC20, H2AC21, H2AC6, H2AJ, H2AX, H2AZ1, H2BC13, H2BC15, H2BC18, H3-3A, H3-3B, H3C2, H3C8, H4C3, HAPLN2, HBB, HCK, HCLS1, HCST, HDAC1, HDAC7, HDHD5, HECW2, HELB, HELLS, HERC2, HERC5, HERPUD1, HES1, HES4, HES6, HES7, HFM1, HINT1, HIP1R, HIPK1, HK1, HLA-A, HLA-B, HLA-C, HLA-DMB, HLA-DPA1, HLA-E, HLA-F, HLF, HMGB2, HMGN2, HMGXB3, HMOX1, HNMT, HNRNPH1, HNRNPU, HOOK2, HOPX, HOXA7, HRH2, HRK, HSD11B1L, HSD17B1, HSDL2, HSF4, HSP90AA1, HSP90B1, HSPA1A, HSPA1B, HSPA5, HSPB1, HSPB2, HSPG2, HSPH1, HTRA1, HTT, HYDIN, ICA1, ICAM3, ID1, ID2, ID3, ID4, IDE, IDUA, IER2, IER3, IER5L, IFI16, IFI27, IFI35, IFI6, IFIT1, IFIT3, IFITM2, IFITM3, IFNGR1, IFRD1, IFT172, IFT20, IGDCC4, IGF1, IGF2R, IGFBP2, IGFBP3, IGFBP5, IGFBP6, IGFBP7, IGFBPL1, IGSF10, IGSF6, IGSF9B, IKZF1, IL16, IL17D, IL17RA, IL17RC, IL17RE, IL18, IL1RAP, IL6R, IL6ST, IL7R, INO80, INPP5E, INSM1, INSM2, INSRR, INTS1, INTS3, INTS6, INTS6L, INTU, IPO13, IPPK, IQCN, IRF1, IRF2BPL, IRF8, IRF9, IRS2, ISG15, ISG20, ISLR2, ITGA1, ITGA10, ITGA2B, ITGA3, ITGA4, ITGA6, ITGA7, ITGB1BP2, ITGBL1, ITM2A, ITM2B, ITM2C, ITPKB, ITPKC, ITPR2, ITPRIPL2, IVNS1ABP, IZUMO4, JAG1, JAKMIP2, JARID2, JCAD, JMJD7, JPT1, JUN, JUNB, KALRN, KANK2, KANK3, KANSL1, KANSL1L, KAT6B, KBTBD3, KCNA1, KCNAB1, KCNAB3, KCNB2, KCNC2, KCNC4, KCND2, KCNH6, KCNH7, KCNH8, KCNIP1, KCNJ2, KCNJ6, KCNJ8, KCNK12, KCNMB1, KCNQ5, KDM4A, KDM4C, KDR, KHDC1L, KHDRBS3, KIAA0513, KIAA0586, KIAA1755, KIDINS220, KIF11, KIF13B, KIF14, KIF16B, KIF18A, KIF1A, KIF2C, KIF5A, KIF5C, KIFC2, KIT, KLF2, KLF4, KLF6, KLF8, KLHL13, KLHL17, KLHL3, KMT5C, KNL1, KNTC1, KPNA2, KRT19, KRTCAP3, KSR1, KTI12, KYAT1, L1CAM, L3HYPDH, L3MBTL1, L3MBTL2, L3MBTL4, LAMA1, LAMA4, LAMA5, LAMC1, LAPTM4B, LAPTM5, LARP1B, LAT2, LATS2, LCP1, LDHB, LDLRAP1, LEAP2, LENG8, LENG9, LGALS1, LGALS9, LGI1, LGMN, LHFPL5, LHFPL6, LHX1, LHX4, LHX5, LHX9, LIFR, LILRB3, LIME1, LINGO1, LINS1, LIPA, LIPT1, LITAF, LMO2, LMO3, LMO7, LMOD3, LMTK1, LMTK3, LNPEP, LOC102724023, LONP2, LPAR6, LPCAT1, LPCAT4, LPL, LRAT, LRG1, LRIG1, LRP1, LRP2BP, LRRC38, LRRC4C, LRRC7, LRRC8C, LRRD1, LRRIQ1, LRRK2, LRRN3, LSAMP, LSMEM1, LSP1, LSS, LTBP3, LTC4S, LUC7L3, LUZP2, LY6G5B, LY6H, LYG2, LYL1, LYN, LYST, LZTFL1, LZTR1, LZTS3, MACF1, MACROD2, MAD2L1, MAFB, MAGI1, MAGI2, MAMDC4, MAML2, MAN2A1, MAOA, MAP1B, MAP1LC3A, MAP3K10, MAP3K11, MAP3K12, MAP3K3, MAP3K4, MAP3K6, MAP3K7CL, MAP3K8, MAP4K1, MAP7, MAPK10, MAPK13, MAPRE2, MAPT, MARCHF1, MARCKSL1, MAST1, MATN4, MBD6, MBNL1, MBNL2, MBP, MC1R, MCAM, MCC, MCF2L, MCL1, MCM7, MCTP1, MCU, MCUB, MDGA1, MEAK7, MED18, MEF2C, MEGF6, MEGF8, MEIS2, MERTK, MEST, METRN, METTL3, METTL8, MFGE8, MFSD6, MGAT4C, MGAT5, MGLL, MGP, MGST1, MGST2, MIA2, MICAL1, MICALL2, MICU3, MIF, MIGA2, MINDY3, MIS18BP1, MKI67, MKRN3, MLKL, MLLT11, MLLT3, MLLT6, MLXIP, MMP14, MMS22L, MOBP, MON2, MORN3, MPDZ, MPHOSPH9, MPP1, MPP3, MROH6, MRPL39, MSANTD2, MSI2, MSN, MST1, MSX1, MT-ATP6, MT-CO1, MT-CO2, MT-CO3, MT-CYB, MT-ND1, MT-ND2, MT-ND3, MT-ND4, MT-ND4L, MT-ND6, MT1E, MT1M, MT1X, MT2A, MT3, MTCL1, MTERF3, MTMR4, MUTYH, MX1, MXD3, MYCL, MYD88, MYH15, MYL12A, MYL6, MYLK, MYO10, MYO15B, MYO16, MYO18A, MYO19, MYO1B, MYO1E, MYO1F, MYO6, MYT1L, MZT1, N4BP2L2, NAA16, NAAA, NAALADL2, NABP1, NAIP, NALCN, NAMPT, NAT9, NAV2, NBEAL2, NBPF11, NBPF15, NBPF19, NCAM1, NCAM2, NCAN, NCAPD3, NCF1, NCF2, NCKAP1L, NCKAP5, NCKAP5L, NCOA7, NCOR2, NDC80, NDRG1, NDST2, NDST3, NEDD9, NEIL1, NEK2, NEK5, NEK7, NEK8, NETO2, NEU3, NEUROG1, NFASC, NFIA, NFIB, NFKB2, NFKBIA, NFKBIZ, NHERF1, NHERF2, NHLH2, NHSL1, NHSL2, NICOL1, NID1, NINL, NLGN1, NLGN4Y, NLRP1, NLRP12, NMB, NME3, NMU, NNAT, NOL8, NOS1AP, NOSTRIN, NOTCH3, NOTCH4, NOVA1, NPAS3, NPAS4, NPC2, NPDC1, NPHP3, NPIPA1, NPIPB5, NPL, NR1D1, NR2F1, NR2F2, NR3C1, NR4A1, NR4A2, NR4A3, NR6A1, NRBP2, NRCAM, NRG1, NRGN, NRIP3, NRL, NRP1, NRP2, NRXN1, NRXN3, NSD1, NSG1, NSMAF, NT5M, NTF3, NTM, NTNG1, NTNG2, NTRK2, NTRK3, NUAK2, NUDT17, NUDT19, NUDT4, NUF2, NUP188, NUPR1, NUSAP1, NWD2, NXPH1, NXPH4, NYAP2, OAS1, OAZ1, OCLN, OLFM3, OLIG1, ONECUT2, OPCML, OPRL1, OSBPL10, OTOA, OTUD1, OTUD7B, P2RY11, P3H3, PABIR2, PACS2, PAG1, PAGR1, PAK3, PAK5, PALM, PALMD, PAN3, PAPOLB, PAPPA, PAPPA2, PARD3, PARP14, PARP3, PARP8, PATJ, PAXBP1, PBX1, PBXIP1, PCCA, PCDH10, PCDH17, PCDH7, PCDH8, PCDH9, PCDHA12, PCDHA3, PCDHA9, PCDHB14, PCDHB16, PCDHB4, PCDHB7, PCDHGA10, PCDHGA5, PCDHGA6, PCDHGB6, PCLAF, PCLO, PCNX1, PCOLCE, PCP4, PCSK1N, PCSK5, PCSK7, PCTP, PDE10A, PDE1C, PDE2A, PDE3B, PDE4B, PDE4DIP, PDE5A, PDE7B, PDE9A, PDGFRB, PDK4, PDLIM1, PDP2, PDZD2, PECAM1, PEG10, PER1, PEX1, PEX6, PFN1, PGBD2, PGF, PGM2, PHAF1, PHF11, PHGDH, PHKA2, PHKG1, PHLDA1, PHLPP1, PIANP, PIBF1, PID1, PIDD1, PIEZO1, PIF1, PIGG, PIGN, PIGO, PIK3IP1, PIK3R1, PILRA, PILRB, PIM2, PKD1, PKIB, PLA2G4B, PLAAT3, PLAC8, PLAGL1, PLAGL2, PLAT, PLBD1, PLCB1, PLCB2, PLCG2, PLCH2, PLCXD3, PLEC, PLEK, PLEKHG2, PLEKHH1, PLEKHM1, PLGLB1, PLIN5, PLK1, PLK3, PLK5, PLLP, PLOD2, PLPP4, PLPPR4, PLTP, PLXDC1, PLXDC2, PLXNA1, PLXNA2, PLXNA3, PLXNA4, PLXNB1, PLXNB2, PLXNC1, PMAIP1, PMP2, PMP22, PNCK, PNMA2, PNMA3, PNP, PNPLA2, PNPLA7, PNRC1, PODXL, POLE, POLN, POLR2J3, POMT2, PON2, POU2F1, POU2F2, PPCDC, PPFIA2, PPFIA4, PPFIBP1, PPIA, PPIL6, PPL, PPM1L, PPP1R12C, PPP1R15A, PPP1R16A, PPP1R3C, PPP1R3E, PPP2R2B, PPP3CA, PPP3CC, PPP6R2, PRAM1, PRAME, PRC1, PRDM1, PRDM8, PRDX1, PREX2, PRH1, PRICKLE2, PRKCB, PRKCH, PRKD3, PRL, PRMT2IP, PRMT7, PROM2, PROX1, PRR11, PRR5, PRR7, PRRG1, PRRT1, PRRT4, PRRX1, PRTG, PSAP, PSD3, PSD4, PSMB8, PSMB9, PSTPIP2, PTAFR, PTCH2, PTDSS1, PTGDS, PTGER2, PTGER4, PTGS2, PTMA, PTN, PTPDC1, PTPN14, PTPN20, PTPRB, PTPRC, PTPRD, PTPRE, PTPRG, PTPRK, PTPRO, PTPRR, PTPRS, PTPRZ1, PTTG1, PUM3, PVR, PXDN, PYCARD, PYGL, PYM1, PYROXD2, QKI, QPCT, QTRT1, RAB11FIP1, RAB26, RAB27A, RAB4A, RABGAP1L, RABGGTA, RAC1, RACGAP1, RAD51AP1, RAD9A, RALGAPA1, RALGPS2, RALYL, RAMP1, RAMP2, RANBP17, RANGRF, RAP1A, RAPGEFL1, RARRES2, RASD1, RASGEF1B, RASGRP1, RASGRP3, RASIP1, RASL10A, RASL10B, RASSF4, RASSF5, RBFOX1, RBM19, RBM33, RBM6, RBMS3, RCAN1, RCN3, RCSD1, RDH10, RECQL4, RECQL5, RELB, RELN, REST, REV3L, RFESD, RFTN1, RGPD5, RGS1, RGS10, RGS11, RGS16, RGS2, RGS20, RGS3, RGS5, RGS7, RHBDF2, RHBDL1, RHBDL2, RHOB, RHOC, RHOT2, RIC3, RIGI, RILPL2, RIMS2, RIPOR2, RIPPLY2, RIT2, RND3, RNF112, RNF123, RNF125, RNF150, RNF152, RNF213, RNF227, RNF32, RNF44, RNMT, RNPC3, RNPEPL1, ROBO1, ROBO3, ROBO4, ROM1, RPGRIP1, RPH3A, RPL10, RPL11, RPL12, RPL13, RPL15, RPL17, RPL18, RPL18A, RPL19, RPL26, RPL27, RPL28, RPL29, RPL3, RPL30, RPL32, RPL34, RPL35A, RPL36, RPL39, RPL41, RPL7A, RPL8, RPL9, RPLP1, RPRM, RPS12, RPS13, RPS14, RPS15, RPS15A, RPS18, RPS19, RPS2, RPS23, RPS24, RPS25, RPS26, RPS27, RPS27A, RPS28, RPS3, RPS3A, RPS4X, RPS5, RPS6, RPS7, RPS8, RPS9, RRAD, RRAS, RREB1, RRM2, RRP12, RSKR, RSPO3, RSRP1, RTEL1, RTN1, RTN4RL2, RUNX1T1, RWDD2A, RXRA, RXRG, S100A10, S100A11, S100A13, S100A16, S100A4, S100A6, S100B, S1PR1, S1PR3, SACS, SAMD5, SAMSN1, SAP25, SARM1, SARS2, SART1, SBNO2, SCARA3, SCARB2, SCD, SCG2, SCN1A, SCN2A, SCN3A, SCN5A, SCN8A, SCN9A, SCPEP1, SCRG1, SCX, SDCBP, SDK2, SDS, SEC24D, SEC31B, SECISBP2, SELENOM, SELL, SEMA3A, SEMA3B, SEMA3C, SEMA3E, SEMA4B, SEMA4D, SEMA6A, SEMA6B, SEMA6D, SENP7, SENP8, SEPTIN4, SERF2, SERGEF, SERINC1, SERPINB1, SERPINE2, SERPINF1, SERPINH1, SERPINI1, SESN3, SETD6, SEZ6, SEZ6L2, SFI1, SFRP1, SFXN3, SFXN5, SGCE, SGIP1, SGK1, SGO2, SGPP1, SGPP2, SGSM2, SH2B3, SH3BGRL3, SH3BP5, SH3D19, SHANK3, SHC2, SHFL, SHTN1, SIGIRR, SIM1, SIRPA, SIRT2, SIRT7, SKAP2, SLC11A1, SLC12A2, SLC12A7, SLC12A9, SLC16A10, SLC16A4, SLC16A7, SLC17A7, SLC1A2, SLC1A3, SLC1A4, SLC22A17, SLC22A5, SLC24A2, SLC24A4, SLC25A10, SLC25A30, SLC25A34, SLC25A42, SLC26A11, SLC26A6, SLC29A3, SLC2A1, SLC2A3, SLC2A6, SLC35F5, SLC38A1, SLC38A10, SLC38A2, SLC38A5, SLC3A2, SLC40A1, SLC44A1, SLC4A3, SLC4A4, SLC4A5, SLC4A7, SLC4A8, SLC5A3, SLC60A2, SLC61A1, SLC6A16, SLC6A3, SLC6A6, SLC7A1, SLC7A11, SLC7A14, SLC7A5, SLC8A1, SLC8A2, SLC9A1, SLC9A9, SLCO3A1, SLFN13, SLFN5, SLIT2, SLITRK4, SMC2, SMC4, SMIM10L2A, SMIM32, SMOC1, SNAP25, SNAPC4, SNCA, SNCAIP, SNORC, SNURF, SNX10, SNX5, SNX9, SOCS1, SOCS3, SOD1, SOD2, SORBS2, SORBS3, SORL1, SOS2, SOX18, SOX4, SOX5, SOX6, SOX7, SOX9, SP100, SP140L, SPARC, SPARCL1, SPATA2, SPATS2L, SPDYE3, SPEF2, SPHK2, SPIN2B, SPIRE2, SPN, SPOCK1, SPOCK2, SPOCK3, SPON2, SPPL2B, SPRY1, SPSB2, SPTAN1, SPTBN4, SQOR, SRCIN1, SRGAP1, SRGAP3, SRGN, SRRM3, SRRM4, SSPN, SSTR2, ST3GAL1, ST8SIA2, STAB1, STARD9, STAT2, STAT6, STEAP3, STEAP4, STING1, STK10, STK17B, STK31, STK32A, STMN1, STMN2, STMN4, STS, STXBP4, STXBP5L, SUFU, SULF1, SULF2, SUMO2, SUMO4, SUN1, SUN2, SUPT7L, SV2A, SV2B, SV2C, SYK, SYNE1, SYNE2, SYP, SYT1, SYT11, SYT4, SYT6, SYTL3, TAB1, TAC1, TACC1, TACC3, TADA2B, TAF1C, TAFA2, TAGLN, TAGLN2, TAGLN3, TAMALIN, TANC2, TAPBP, TAPBPL, TARBP1, TARS3, TASP1, TBC1D10C, TBC1D22A, TBC1D32, TBKBP1, TBL1X, TBXAS1, TCAP, TCEANC, TCF7, TCHH, TECPR1, TECTA, TEKT2, TENM1, TENM3, TENM4, TEP1, TESC, TESK2, TF, TFEB, TFR2, TFRC, TGFB1, TGFBI, TGFBR2, THBS1, THEMIS2, THNSL1, THSD1, THSD7A, THY1, TIGD1, TIGD5, TIMM44, TIMP1, TIMP2, TIMP3, TIMP4, TK1, TKT, TLE4, TLE6, TLL1, TLR1, TLR7, TM4SF1, TM4SF18, TMBIM1, TMBIM6, TMC6, TMEFF2, TMEM107, TMEM117, TMEM120B, TMEM127, TMEM131L, TMEM132B, TMEM132E, TMEM144, TMEM150A, TMEM156, TMEM158, TMEM163, TMEM175, TMEM176B, TMEM177, TMEM233, TMEM259, TMEM268, TMEM47, TMEM59L, TMEM63C, TMEM67, TMEM74B, TMEM86B, TMEM94, TMPO, TMSB10, TMSB4X, TMTC2, TNFAIP3, TNFRSF10B, TNFRSF12A, TNFRSF14, TNFRSF1B, TNFRSF25, TNFRSF6B, TNFRSF9, TNFSF13, TNFSF13B, TNIP1, TNK2, TNR, TNS2, TONSL, TOP2A, TOX3, TP53BP1, TPBG, TPCN1, TPH1, TPM1, TPM2, TPT1, TPX2, TRABD, TRANK1, TRAPPC8, TRDMT1, TRERF1, TRIM13, TRIM38, TRIM46, TRIM59, TRIM67, TRIM73, TRMT11, TROAP, TRPC5, TRPM3, TRPS1, TRPV1, TSC2, TSC22D1, TSC22D3, TSC22D4, TSEN34, TSHR, TSHZ2, TSPAN9, TSPO, TSPOAP1, TSTD1, TTC14, TTC17, TTC21B, TTC27, TTC9B, TTLL7, TTN, TTR, TTYH1, TUBA1A, TUBA1B, TUBA4A, TUBB, TUBB2A, TUBB2B, TUBB3, TUBB4B, TUBGCP5, TUBGCP6, TUT4, TVP23C, TWNK, TXN, TXNDC16, TXNIP, TXNRD3, TYMP, TYMS, TYROBP, TYW5, UACA, UBA52, UBALD1, UBAP1L, UBAP2, UBB, UBC, UBE2C, UBE2S, UBE2T, UBE3D, UBR1, UBR2, UBTD1, UGGT1, UGGT2, UGT8, UHRF2, ULK1, UNC119, UNC13C, UNC13D, UNC5A, UNC5B, UNC5D, UNC80, UNCX, UPK3A, UPP1, URB1, USH2A, USP15, USP25, USP28, USP34, USP39, USP9Y, UTP20, UTRN, UVRAG, UVSSA, VAMP5, VAMP8, VARS2, VASP, VAV3, VCAN, VCL, VEGFA, VEZT, VGF, VIL1, VILL, VIM, VIPR2, VMO1, VMP1, VPS13A, VPS13B, VPS13C, VSIR, VSNL1, VWA1, VWA8, VWF, WAS, WDFY2, WDR11, WDR17, WDR5B, WDR74, WDR90, WFDC2, WHAMM, WLS, WNK2, WNT2B, WNT5B, WRAP53, WSCD2, WWTR1, XKR4, XRCC2, YBX1, YBX3, YPEL2, YRDC, YTHDC2, ZBTB11, ZBTB18, ZBTB40, ZC3H11A, ZC3HAV1, ZC3HC1, ZDHHC21, ZDHHC8, ZEB2, ZFAND2A, ZFC3H1, ZFHX4, ZFP1, ZFP36, ZFP36L1, ZFP36L2, ZFP64, ZGLP1, ZGRF1, ZIK1, ZNF117, ZNF189, ZNF2, ZNF20, ZNF200, ZNF212, ZNF214, ZNF23, ZNF248, ZNF251, ZNF26, ZNF316, ZNF317, ZNF331, ZNF337, ZNF383, ZNF384, ZNF385B, ZNF385D, ZNF391, ZNF407, ZNF414, ZNF440, ZNF442, ZNF45, ZNF483, ZNF496, ZNF502, ZNF512B, ZNF521, ZNF524, ZNF528, ZNF543, ZNF546, ZNF554, ZNF577, ZNF589, ZNF599, ZNF615, ZNF616, ZNF641, ZNF653, ZNF691, ZNF7, ZNF700, ZNF726, ZNF746, ZNF786, ZNF799, ZNF804A, ZNF83, ZNF891, ZNG1E, ZSCAN5A, ZSWIM3, ZZEF1

Column: vdae172_suppl_supplementary_table_s5.xlsx-Sheet2-GPX3
Genes (227): ABCB10, ACADS, ACAP1, ADAMTS10, ADAMTS9, ADGRL3, ADGRV1, AGER, ALDH1B1, ALDOC, ANAPC2, ANKS6, ANO5, ARHGAP24, ARHGAP29, ART3, ATG7, ATP1B2, BAMBI, BBS5, C18orf21, C1S, C1orf162, CACNB2, CADM1, CADM2, CALCRL, CALHM6, CARD9, CARMIL1, CCDC80, CCDC88B, CCNYL1, CD44, CDHR3, CDKN3, CEBPB, CEP126, CLDND1, COL4A1, COL4A2, COXFA4, CPM, CPNE4, CPNE8, CRYBG3, DEDD, DEPP1, DKK3, DPYD, DYNC2H1, EAF2, ECT2, EFNA5, EIF2S3, EIF4EBP3, EMP3, ENPP2, EOLA1, ERAP2, EREG, FAHD2B, FAT3, FBXO36, FOXO1, FREM1, GAP43, GFRA1, GLIPR1L2, GLRA2, GNG7, GOLGA6L9, GPM6A, GPR160, GSDMB, GUCY2D, H3C2, HOPX, ICAM3, IFITM3, IGFBP3, IGSF6, IGSF9B, IKZF1, IL6R, IPPK, IRF2BPL, ITGA10, ITM2A, KCNAB1, KCNH6, KIF16B, LAPTM4B, LENG9, LHX4, LIPT1, LRAT, LRIG1, LRRC8C, LRRD1, LSP1, LTC4S, LZTFL1, MAP3K4, MATN4, MDGA1, MED18, MGAT4C, MT-ATP6, MT-CO1, MT-CO2, MT-CO3, MT-CYB, MT-ND1, MT-ND2, MT-ND3, MT-ND4, MT-ND4L, MT1E, MT1X, MTERF3, MYD88, MYO1B, MYO1F, NCKAP5, NDC80, NDST2, NFKBIA, NFKBIZ, NHERF2, NLGN4Y, NOVA1, NPAS3, NRIP3, NRL, NRXN1, NUPR1, NXPH4, OAS1, OLFM3, OLIG1, PAPPA2, PARP3, PCDH9, PCDHB4, PCLAF, PDE7B, PHAF1, PIEZO1, PLAAT3, PLAGL2, PNPLA2, PNRC1, PON2, PSMB9, PSTPIP2, PTGER2, PTPN14, PTPRB, PYM1, QKI, RAB4A, RABGAP1L, RAMP1, RASL10A, RGS16, RGS20, RHBDL1, RHOC, RIGI, RNPEPL1, ROM1, RRM2, SART1, SBNO2, SCN5A, SEMA3C, SENP8, SFXN5, SLC8A2, SLC9A1, SORBS3, SPDYE3, SPOCK3, TAFA2, TAMALIN, TBC1D22A, TBL1X, TECTA, TESC, TGFB1, THNSL1, THSD1, TLE4, TLE6, TLR7, TMEM127, TMEM176B, TPBG, TPH1, TTN, TWNK, UACA, UBE2C, UTRN, VASP, VSIR, WDR5B, WNT5B, WSCD2, ZC3HAV1, ZC3HC1, ZDHHC8, ZFHX4, ZFP36L2, ZFP64, ZNF200, ZNF214, ZNF317, ZNF385B, ZNF45, ZNF524, ZNF577, ZNF589, ZNF599, ZNF615, ZNF804A
